Source: Rummagene, which extracts columns of genes from supplementary tables. Genes are given as human symbols even where the study used another organism, and not in the table's order.

Genes (9): BTF3, ZSWIM6, SLC35B3, IFI27, KIF26A, GPC1, KCNQ1, TSHZ2, IFI6
Column: mmc5.docx-0-Gene

Paper: PMC13735247
